Gene lists read by software from the paper's tables and supplementary files (Rummagene). Names were converted to human gene symbols, whatever the organism studied; row order is not kept.

Genes (5): APOA2 GNPDA2 QDPR SHMT1 TPK1
Column: v1.xml-TABLE_2-Target

Genes (5): FABP4 GHR GPD1 LEP PLAT
Column: v1.xml-TABLE_3-BMI_kg_m2

Genes (5): ACRV1 EDDM3B INSL3 KLK3 SPINT3
Column: v1.xml-TABLE_3-Storage_years

Genes (5): ALPP EDIL3 LAMP3 PIGR SCGB3A2
Column: v1.xml-TABLE_3-Unnamed_7

Genes (5): BAG3 CGREF1 ITGA6 PRAP1 YES1
Column: v1.xml-TABLE_3-Unnamed_10

Paper: PMC13519378
